Source: Rummagene, which extracts columns of genes from supplementary tables. Genes are given as human symbols even where the study used another organism, and not in the table's order.

Genes (2028): PLAU, TMEM253, GLDC, TLR1, ZEB1, LRRC75B, TIMP1, MAPK6, KCTD16, RNF41, ERCC5, TLN1, SLC43A1, DIS3L2, ANKRD52, RNF144B, RCAN1, PGBD1, CLK2, PKD1L1, AKAP13, ZNF778, LRRK2, MAFG, ACP3, MDC1, LAMB3, TACSTD2, HACD3, CCDC85C, DNAJB4, PKM, RPL36AL, MAOA, STK36, BRPF3, DNMT3B, TFRC, NGF, ADGRG1, KLHL36, LPXN, NYNRIN, ALAD, PFKL, AIG1, FAM76B, LAP3, ZNF654, SYNPO2L, TMEM37, PSMG2, ARID3A, NLRP1, MYO6, SLC7A5, CMIP, TAF1C, TMEM120B, EPHB1, ABCA8, SRD5A1, CD82, REP15, PODXL, UFSP2, HCN3, TASP1, AGAP4, RIMKLB, P4HA1, SIL1, GPHRA, PACSIN2, PPP1R15B, ITPRIPL1, ABCA5, ZNF436, ZGPAT, EFCAB11, ADSS1, OSBPL10, UBAP1L, MATR3, COQ2, SMARCD1, EMC1, LYPD3, BBOX1, SYNE2, TMEM184A, CCND1, IDS, PFKFB4, THOC5, ZNRF1, INHA, TM7SF3, METTL5, LMNTD2, STK35, WASF1, TLE3, PACS1, GPM6B, L3MBTL1, SLC1A5, UBE2O, MLLT1, WWOX, EHD2, GMPR, LGALS3, SMYD4, MGLL, CAMK2N1, NUDCD2, CAPRIN2, DDX39B, C5AR2, MARCHF5, KCTD15, TNFSF18, GLCE, ACOT13, RBM24, INHBE, EGLN1, FAM180A, H2AC11, CHI3L2, TJP2, PHF13, KDM5B, PRRT4, AGMO, PYGB, TUG1, SAMD9, NXF1, KANK2, IFI6, ADRA1B, NREP, FLOT1, AKT3, MGST1, PNMA2, RNF122, BNIP3L, PAN2, ERBB3, SAMD11, CTSB, EPSTI1, GOLPH3L, ISM1, UBE2G1, IQCN, NRCAM, MAP2K2, WFS1, ALKBH6, CCL13, TP63, RERG, HAS3, LAMA3, RPS6KA1, NABP1, MCC, KIF21A, CDK8, ETFBKMT, ZNF512B, CDH10, SLA, SAMD9L, PDXK, FAM193B, ASAH1, PCNA, ZDHHC2, PCGF3, STARD13, AGMAT, LRRC34, DPP4, ARHGEF7, SNX15, KDM4C, CHRNA9, SGK1, NPIPA1, BTBD19, AMIGO2, PCED1B, GFPT2, PTGS1, ARL4D, BCL11A, STOM, UQCRC1, WIPF1, ARID3B, ARSG, SOX9, KCNB1, BCAM, PIANP, MUSK, CYTH1, COPS8, TEPSIN, TMEM9B, ITGA10, PARP4, CROT, CTBP2, CRTAP, NDRG4, STAC2, HFE, ADH1C, BRSK1, SSH1, SLC4A7, SRD5A3, WNT10B, ADAM19, ULK1, PIGB, NECTIN1, RUNX2, GAS1, PAM16, ADCY4, SIX4, ROR2, TMEM140, RMDN3, PLA2G4B, GET4, SLC66A3, RTL6, HERC6, CSRNP2, BHLHE40, SLC44A1, DCLK1, GLRB, ZNF827, NBPF20, RGS2, IFIH1, GIPC3, TMEM132A, UBE2L6, IL1R1, CCDC13, SERPINH1, PF4V1, NTRK3, UBP1, ANKRD13A, FAM168B, MYH9, LDLRAD3, LDB2, CALML6, CLMN, ARG2, MAMDC4, LHFPL6, STN1, EPS8L2, IMPA2, PSMB9, EDRF1, ALDH3A2, IGF2, PRPS1, ERCC1, CSTB, KCTD11, ALPK3, STUB1, TRPC4, MUS81, ORC3, RHOB, KCTD3, HAUS4, HIGD2A, TIMP4, NDUFS6, RAB13, ANXA8L1, TMEM178A, SLC37A2, ALCAM, GPR135, SH3RF2, UNC119, CD9, KDM6B, EIF2S3, USP18, ZNF292, WNK4, MIDN, CD63, BST1, SELENOP, ZNF438, LPAR1, FOXD1, SFSWAP, LRFN1, JARID2, TMEM171, RASGRP2, DPEP1, MAPK12, ZMYM3, MMP19, TCN2, CCDC68, FBXO36, MFSD11, TSPAN14, APOD, TNIP3, FIBIN, FLG, PTBP2, ESYT1, ZNF644, FSIP1, TFB1M, ERVK3-1, FAR1, ABCC5, HEXB, B3GNT5, COPS7B, SYNJ2, SIAE, MYRF, BDNF, GAPDH, PIK3C2B, GTPBP6, NRIP1, NRIP3, ALAS1, FOXP4, EPHB2, ROS1, S1PR2, GALNT15, PRKACB, ILDR2, OSBPL7, CNTRL, HPX, C3AR1, SFT2D2, TYMP, EIF4A1, BFSP1, ROCK1, VAMP5, FRMD4A, GTPBP2, ABL1, GM2A, OTOGL, GNPTG, CNR1, ATP2A1, PRPF39, PTPRA, COL11A2, TMEM131L, ARGLU1, PIM1, ITSN1, CORIN, PPTC7, USE1, RMDN1, AOX1, MTHFD1, TAF9B, ACIN1, AMT, VDAC2, SIX1, KCNJ6, RARS1, ATG16L2, ARAP3, PRIM2, PF4, ARK2N, METAP1, EPHA2, PPP1R18, ATG9A, OLFML2A, C1orf216, PGF, MARCHF6, CUTC, KCNJ15, RALGPS2, MASP1, NOP10, DES, LYN, EVA1B, HGF, SMPDL3A, VSTM4, GDE1, CNTNAP1, RIN3, RASGRP1, JADE2, PPL, TCEAL4, MRPS34, TMEM190, TMEM266, BMPR1B, MAP3K9, ZBED4, ZNF692, MALT1, ZNF883, TENM3, CMTM8, MICALL1, HOMER1, TIA1, ZNF358, USP25, RNF170, SLC31A2, SMIM29, NUDT5, LRP12, EZR, ITM2C, POMGNT2, FCRL6, DHX32, SLC16A12, ANKRD29, NETO2, TNFRSF25, RAC2, CRIM1, SRSF6, SERPING1, CAMTA2, RCOR3, NRBP2, NKAIN2, MCHR1, MRPS21, BAMBI, CD302, TAX1BP1, NTAN1, GABRE, BIRC6, MAN1C1, HNRNPC, PTGER2, BOK, CDC42EP4, CIART, ARHGEF28, SAMD4A, ENO3, GAS6, RBMS1, NR1H3, SLC22A23, IQCE, EPOP, IL6, GYS1, IL6ST, KDM4B, SNRNP35, DYRK2, IL16, RNF130, RGCC, DOCK4, ANKRA2, M1AP, MAGED4B, CDKL1, ADH1B, BLOC1S5, UBE2D4, FOXJ2, IFNAR1, LEPR, HMGN5, EFCAB7, PFKFB3, HEG1, LANCL2, ADGRG2, RBPMS, C3orf52, BAALC, GLA, DAPK2, TRAF5, FBXO41, TBC1D4, GDI1, CTNNA1, C7, ALG8, GOLGA8B, STON1, SLC3A2, TNFAIP2, ATXN1, LYPD1, CAV1, ARHGAP29, ABCA4, TEX9, CFAP44, SLC61A1, CDK18, MPP2, MN1, FRMPD3, SGIP1, ADD3, FMOD, PSME1, RILPL2, ITPRIPL2, VEGFC, LHB, NOCT, PMVK, TET2, KLHL17, SLC2A3, IL34, ZBTB16, KIAA0753, CDH13, LRIG3, ACKR1, HNRNPD, MX1, TBC1D8, TECPR1, CBR4, SERAC1, HHIP, EPS8, ID2, CNOT8, SHB, NDST1, AGER, ITGB8, CCDC57, CCL7, SEL1L3, CASP1, TGFBR3, CAB39L, RNF207, CBX1, LY75, PML, WDR90, RASD1, GPC2, RPS6KA2, CCL2, ATP1A1, CREBL2, FAM229A, TMEM51, ZNF175, COA3, PLA2R1, ALPL, CD226, AMOTL1, CGB7, PCSK1, GIPR, PAQR5, CCNL2, C5, MPZ, NCBP3, GPT2, ARHGAP6, FUZ, CAPS, BCAP29, ATXN1L, PTPRS, TRHDE, ZDHHC3, SLC39A1, WARS2, FLVCR2, NUP58, TBC1D23, INPP5A, NSMCE4A, CLSTN3, PLPP3, ACSL5, EGLN2, S1PR3, WWP2, PHF2, HDAC1, LAPTM4B, GLI2, BACE2, CEPT1, REC8, CIDEC, MAT2A, TBC1D12, RORB, SUSD2, SLC38A4, C6orf120, KRTAP1-1, UGCG, IBTK, SQOR, CCDC102B, NME5, KRT33B, RAB27B, KMT5B, H2BC12, NDUFS3, TMEM87A, ENC1, KLF7, PIP5KL1, FAM199X, IFT27, FRS2, AGRN, ARMC8, FAXC, GCHFR, CNKSR3, CEBPG, RLF, C6, ETV1, RBM43, ZNF596, IL17D, C12orf57, BDKRB1, WNT5B, TUBGCP6, SLC20A1, LAMA2, RUNX1T1, BTN3A1, SOCS6, LIMA1, CYRIB, NEK7, NDFIP2, RBM6, CABIN1, DPH1, XPNPEP2, BRICD5, PNISR, DGKE, KIRREL3, DALRD3, LSP1, GEM, TREX2, IL7, MAML1, DENND11, FAM20A, DNALI1, CMPK2, MEF2D, MAP2K1, IER3, TLR2, FOXP1, ASPHD1, PIP5K1A, SAA1, FBLN1, GNB3, LDB1, STX8, YPEL2, NCKAP5L, DTNA, HOXA11, ADAMTS6, PLAT, CNOT6, SCCPDH, SCRG1, MARCHF10, TMX1, RNF34, CDO1, MAN1A1, PSMC5, TMEM164, OSBPL5, PSTPIP1, TEX2, MBOAT7, TGIF2, ZMYM2, LIME1, NFKBID, CCDC69, ANXA9, CCDC190, NISCH, PNN, FMO2, GLUD1, LIPH, RSRC1, IL6R, PMP22, IFNE, REEP5, TMEM248, PARP3, MICAL3, KHDC4, PKP1, STK11IP, NLGN2, MGME1, NFASC, ZC3H10, CCN4, CANX, CDIPT, KHNYN, TBX15, ESR1, PLXNB3, TAF8, U2AF1L4, TDG, ZFAND5, ZSWIM6, COL10A1, GARIN1A, IL21R, UMAD1, KRTAP1-5, FAM167A, SLC36A4, PRKAR2B, ALDOA, POLR3D, STK17B, RPL22L1, SEC14L2, PROSER3, MED27, GPR137B, CAP2, DCAF15, MMP16, AFAP1, PGAM1, SRC, RUSC2, ITGB2, THSD1, FBN2, INSC, TRIM47, SHFL, GNRH1, LMBR1L, ITPKC, SLC22A3, INHBB, HACL1, DOK3, PLEKHG2, ITPK1, C6orf132, PSMB10, ADAM12, PCBP4, SLC16A1, CYP27A1, KRTAP2-3, DLG1, IQCK, HSD11B1, SV2A, LEO1, CDC50B, GPD2, PAQR6, APOB, SCYL3, ATXN7, ZNF276, DUSP8, CPEB1, OSTF1, DHRSX, CPM, MTMR4, GCNT1, ASB5, MGST2, ZMAT3, SERPINF1, HEMK1, H2AJ, SLK, ARRDC2, CHURC1, MAP3K7CL, WLS, AK4, SMARCC1, TIPE3, ABI3BP, WIPF2, NKIRAS2, GSE1, NFE2, PLEKHA4, RBM5, KCNT2, DNM1, CFH, BACH1, RXFP1, UBE2QL1, EPHB6, PLPP4, RARG, BIRC3, EIF1, VPS13C, HTATSF1, LARP7, CLDN6, SIM2, ARID5B, SMARCD2, WDR17, TET3, CLSTN1, TANC1, LPCAT2, PSMD5, PTK2B, RECQL, DLC1, SH2D4A, BDKRB2, CTSO, TGFBR2, CCL5, AKR1A1, DNAJB6, SLC1A4, CBX6, NIPAL2, SPATA6, TNK1, AKR1B10, MARCKS, POLR3GL, APBB1IP, SYVN1, INO80E, FZD4, OVGP1, ZBED11, CRP, TMEM129, UAP1L1, TMTC1, TMEM150C, SLC7A2, GYPC, PLAC9, TSPAN5, RALGDS, TTC8, APOE, RASAL2, LONP1, MFSD2B, IFI44L, GGT7, COL4A1, CLCN4, DDX60, PLIN4, UACA, UNC13B, WBP1, RTN4RL1, NR2F1, ZNF185, TMT1A, STAC, CCSAP, ZNF281, CEACAM19, FRMD4B, CARD9, CARHSP1, MBOAT2, BLTP2, NDUFAF8, HNRNPH1, SIRPA, SPCS3, EXT1, POGZ, PHF20, SLC2A1, MPRIP, ENO2, LACTB2, CBLB, TTLL6, SVIL, CXCL1, MDH1, SEZ6L2, ITGB5, INTU, NCF2, ZMIZ1, PRELID2, ABTB3, DPY19L4, OMD, PAWR, PIGL, DNAJC6, ZNF608, EPB41L4B, CERS6, MAGI2, FGD4, CCN1, DNER, TCFL5, EEF1AKMT1, INSYN2B, ISCU, PPP1R1C, SPON1, TOR1AIP1, CRYBG1, CRACDL, ZFP14, PTPN22, APOL1, COPS7A, CLASRP, EGF, DIAPH2, TCTN3, ARHGAP24, GSDMB, PLEKHN1, E2F3, ATXN2, SCARA5, SUGP2, ARC, BTN3A3, IL10RB, OPCML, SOCS7, VTN, APBB2, TRAPPC2L, RNF144A, GPSM2, IFFO2, SLC46A3, KEAP1, GDPD3, HLA-E, ATF5, TPD52L2, CCDC170, ATG4C, CCNT2, COL8A1, PDE7B, BAG1, NXPH4, LTF, CCN5, FAM219B, TMCC2, PARP6, SLC25A34, ACLY, KDM7A, DOCK8, YJEFN3, BMP6, PEX11B, PPFIA4, RAMP1, KIT, CCDC9B, PLAC1, ZCCHC24, FSD1, GOLGA8A, SCHIP1, CDK15, RCSD1, TPR, MYO1D, IL18BP, POP4, CDKL5, TMEM47, RPL36A, BUD31, GPI, LRBA, ANKZF1, CISD3, GPRC5A, SAP18, C21orf91, KCTD1, ZNF594, OGN, CNST, SPATA18, MOB1B, DOP1B, CASP7, ANKRD35, VLDLR, FGF10, ZNF415, STX1B, KIAA1217, BRD4, TNRC6B, ARHGAP22, GAP43, CAMSAP1, HYI, TFPI, RBM39, HR, MOV10, SLC38A6, FBLIM1, NT5E, MANSC1, STEAP1, RBM7, TRIB2, PCDH18, TM4SF18, TNK2, ACTN1, RAPGEF4, MILR1, PCSK5, UXS1, EMP3, MICAL2, SLC25A29, NKTR, UTRN, AFG1L, PLXNA2, STOML1, CPA4, RPIA, RILP, PAG1, CSRNP1, SP110, ARTN, CYP19A1, LIF, PRSS53, LTBR, CRB1, SLC29A4, CTDSPL, SRSF11, IL17RC, ZFP36, PRKAG1, NHS, COPS4, ANGPTL2, PHF8, KCTD2, VMA22, MYO16, HRH1, KMT2B, CUEDC2, MBNL3, S100PBP, LSM3, SPATA45, TENM4, LASP1NB, DMTF1, DOK5, SGPL1, SEC31B, HMGA1, LNX1, AGBL3, NEURL4, WNK1, SIRT7, ALPK2, SEMA3B, MAPK8IP3, PER3, PSMB8, NARF, HDAC10, ADAMTS12, GLMP, DDX17, ANKRD30B, PIK3R1, KLF15, STXBP4, IL1B, RCBTB2, PPA1, GLIPR2, AKR1C3, TRNP1, ITGB3, FANK1, BEX1, XBP1, KCTD5, SACK1G, FLNB, APLP1, DOCK9, ADCY3, MAN2C1, UVSSA, PRMT2IP, CLYBL, HSD17B11, SYT11, CTNNB1, PABPC1L, MPPE1, SNX25, GLUL, NAV2, DIRAS1, PARD3B, TAF1D, MAPK8, PRKCI, ZFYVE27, CRLF2, VPS13A, KLC2, BBS4, TNNT1, ASIC1, PLEK2, PTPRN, ACAD11, SYBU, KCNIP2, SPART, PIGA, CST3, PIBF1, GK5, TNPO1, SLC39A8, PVR, MTMR3, BTF3L4, PDE4DIP, PPFIBP1, PIK3CA, ZNF609, ZFP36L2, JMJD6, ACSS1, CADM1, SEMA4C, GPR146, GABBR1, CHST7, GBA2, CD14, NPR3, MRPL57, ARHGAP18, RGL2, SH3D19, SPR, ADRA1D, CCND3, SWAP70, CAPG, FLNC, ZNF862, KLF2, CCDC78, DCP1A, CD36, KRT18, NNMT, VIT, SFR1, NOL4L, HDHD5, NOMO1, PSAP, ALS2CL, AGAP6, PGGHG, FXYD5, ESD, SMURF2, ZNF655, PADI1, BMERB1, VEGFA, GGT5, COXFA4L2, GALNT6, NADSYN1, USP54, CHST2, ZNF623, EPB41, H2BC11, FAM149A, HSD11B2, FZD5, EFNB3, MEGF9, LENG8, FGF7, PFKP, AHR, SDHAF2, B4GAT1, FAXDC2, PTPRF, DRP2, RSKR, HERPUD1, DUSP4, GRIA3, IRF2, PADI2, FNDC3A, SCNN1A, NUDT9, KCNK15, CYGB, TMEM229B, EXTL2, PGAP6, MDK, STARD10, HES2, BCL9L, PHC2, FGF2, LRRC8E, DFFB, HCK, DSEL, SCAF11, LY6G5B, PLAAT4, ERLIN1, GNA14, KCNC3, IL13RA2, TRIM32, TNFRSF21, FAM20C, EGFL8, RAB32, TSR3, AKNAD1, SLC71A2, ABCA6, ASXL1, RMDN2, RELL2, PTGER4, KCNH1, KDM3A, ANGPT2, CARD16, EMP1, JAGN1, SOX6, LYRM7, CYBRD1, CMBL, IGFBP2, ZNHIT6, RCL1, SH3RF3, PHLDB2, ANGPT1, WNT3, LTB4R2, PEBP4, PHKA1, XPO6, STIMATE-MUSTN1, NCKAP5, RAPGEFL1, AMMECR1L, MIOS, BAK1, CITED4, TRMT9B, SH3BP2, QSOX1, ARFIP1, MYO1B, ANO7, MAX, TMEM150A, HAT1, SPEG, GPX1, RPA2, DNAJB2, AKAP17A, HK2, ACTRT3, MTHFD2, FCGRT, PLOD3, GSR, SLC25A37, RCHY1, TACC1, ARHGEF2, AHRR, GPR75, MEST, ASIC3, HERC1, LAG3, ENPP4, GTF3C6, PPP2R3A, KIFC2, CLK3, DXO, GFOD1, NDRG1, NFKBIZ, SULT4A1, HSPA13, TBL1XR1, LTB4R, EME2, DHRS3, NFATC4, AARSD1, NT5DC3, ANKH, SDCBP, HAUS7, DDX18, STRA6, SARM1, DARS1, HYOU1, METTL17, TAOK3, CBS, MARCHF4, COL6A3, RIT1, FAT4, MVB12A, CPSF7, TOB1, ARRDC4, AKR1C2, SERTAD2, NMB, SIPA1L1, WDR45B, FOSL2, RAET1G, ABCC6, SNRNP70, EVI2A, CIBAR1, GCKR, EML1, AFAP1L1, TNFAIP1, MNS1, ITPKB, AXL, PGK1, PTK7, MAGI1, BRD2, QSOX2, ZC3HAV1, RAB29, RPS6KA3, UBE2E3, CISD1, ULBP2, IL1R2, CC2D2A, HIVEP2, KMT5A, DDX60L, HECW2, LUC7L, EEF1A1, KRTCAP2, CCDC106, OVCH1, EPGN, PLEKHA8, F2R, OTUD3, GLRX, PKP4, MBD6, LRRIQ1, TSPOAP1, MNMIP1, MATCAP1, RBP4, MEGF10, LCOR, LPIN2, LAMTOR2, WBP1L, ABCA9, DYNLT2, CIMAP1B, MCTS1, ATP7B, SHC2, LAMP2, NFXL1, RGMA, ECHDC2, GIMAP2, MEAK7, PER1, PRICKLE2, PROS1, KIF16B, DNAJC13, GALK2, ATM, KCND3, GALK1, LEPROT, COL15A1, MIOX, SELPLG, PHF19, ARL6IP5, FOXO1, FIBCD1, TNFAIP6, CREBZF, ZBTB47, HNMT, SRPX, HIC2, RSPO3, SMYD3, ZNF106, DLGAP4, IRS2, WASF3, RBM33, CARD6, ACVRL1, AIM2, CEP170, ZFHX4, DUSP5, OTX1, NAPEPLD, TXNRD1, IFI35, SMARCA2, PAXBP1, LCAT, TLR3, SUN1, KBTBD4, ZNF783, NDST2, NXNL2, XTBD1, RIN2, TPI1, MSL1, FAM3C, MITF, KIF3C, ATP8B1, LRRC71, KDM2A, MGST3, MGAT4C, PHYH, BCAT1, PRAG1, SUPT20H, ZMPSTE24, COLGALT2, EVI2B, RFTN2, TLE2, NPIPB5, FGF11, DCN, TRUB1, TMEM147, AHNAK2, MED11, CHI3L1, PDK1, FRY, ASPN, ATP13A3, TLCD1, JPT2, APOL3, CACNB2, ABITRAM, CENPV, WWTR1, MID1, IFNAR2, PLOD2, RAB11FIP3, OGT, DDX47, SPOCD1, HABP4, TXLNB, MYO1F, INPP5J, AFMID, STEAP1B, ACAP3, NPY2R, ADGRG6, CCNJ, SS18L1, TUFT1, SPRY4, NME3, VPS41, SYNE1, KYNU, CHKB, IL18, GIPC2, SNED1, RNF185, DUSP23, ANXA8, SEC14L5, POM121C, DGCR8, VCAM1, ST3GAL6, PLSCR1, DHRS7B, CALCOCO1, NUDT6, PITX2, HIVEP1, LRRFIP1, NMNAT1, GLI4, MAST2, CXCL6, TRIM46, OGDH, CRIPTO, PLSCR4, BAIAP2L2, SMIM10, ZNF524, RAMP2, PHKA2, GLI1, ZHX3, CCNL1, SUSD6, PTPRG, ST6GAL1, STS, SPNS2, RIPK4, RDH10, LACC1, SSB, CDH2, CNIH3, ARHGAP19, BCL2L1, LPCAT3, FRMD6, CPED1, TNFRSF19, METTL9, MAN2A1, VWA5A, ST3GAL1, GPR153, PRL, TMEM234, ATP1B3, GANAB, PNPLA7, KRT81, A4GALT, FBXL6, CHEK2, TBC1D16, CADM3, MME, OASL, KY, SAMD5, IFIT3, LAIR1, SNX30, ZBTB18, COA4, F2RL2, TNFSF12, NFIA, MEX3B, CMTM4, DMWD, DCLK2, ZNF219, WSB1, CIRBP, TRIM38, DCUN1D3, SPAG4, CTSS, NEK11, MALRD1, MMP28, PARP14, ANKRD28, MYSM1, SPECC1L, PTGS2, MST1, MTSS1, MARCKSL1, C14orf93, ST3GAL5, PARP9, STAT5A, CXCL8, S100A6, ZNF251, CXCL2, CENPB, FAM219A, PLTP, FHOD3, PDS5B, ZNF217, C15orf62, CSAD, MPLKIP, HCCS, C8orf34, PKP3, IFI44, GATA6, PHKG1, RABGGTB, CHAC1, CASQ1, HECA, FHIP1B, NUAK1, COL25A1, TESK1, CYP2E1, SLC35F5, CTSL, APP, ANKRD37, KIAA1191, TIPARP, MARS1, TTC7A, ABHD10, WRN, DLX2, SHANK1, AJUBA, GRB10, FEZ2, CA13, CSNK1E, OSR2, KLRG1, LPAR6, GCLM, TPM1, CDKN1B, FKBP5, ZNF280B, MT2A, PDGFRA, KRT19, ZNF385D, APOL2, SVEP1, RCC2, CMSS1, P4HA2, SLAMF8, TIMP3, BNIP3, CALCOCO2, HTR1B, RAPGEF3, NEGR1, DNAJC10, STAMBPL1, ABLIM3, KRT34, RAB3IL1, ABHD2, UVRAG, HYPK, GSDMC, MCTP1, RSL24D1, MYCBP2, FAM162A, RASD2, GPD1L, CCNJL, SLC49A3, INKA2, PTPRK, BLK, MAP3K5, MRPL34, GSTK1, TMEM88, NUMA1, RIGI, C1GALT1C1, ST8SIA1, MZF1, GREM2, NSMF, MELTF, EHD1, CCBE1, DUSP2, ZNF614, LYST, BCL3, GSTM4, CABP1, ETV7, TMEM107, ELF4, ACSL1, SAMHD1, MRPL22, RNASEL, SPATS2L, KRT80, TMEM119, SP100, MRGPRF, MPP3, SLC41A1, FNBP4, MVP, TNS3, ATOH8, SLC25A23, MAST4, PCSK6, CYTH2, ZMAT4, CDC42EP5, TM4SF1, FUS, ALDH16A1, AKR1C1, BCL9, NBEAL2, CROCC2, BNC1, SLC35G2, TTLL3, RCOR1, BCAR3, SLC2A5, ARMCX1, SIAH2, CTNNAL1, MTHFD1L, TPCN1, SPTLC3, TAB3, C1GALT1, FCRLB, IKZF2, INPPL1, TGM5, RAD51B, SNX2, DST, CEP290, ACP5, SERPINE2, RFLNB, KIF13B, CDADC1, PTPRH, GDF7, RFX2, REPS2, ALDOC, GPX3, IGIP, NCS1, DPH7, ATAT1, SLC17A5, RNF213, DUSP16, PLPBP, SIX2, ICMT, LOXL2, SLC4A3, MAP4K4, SRPX2, CHCHD7, TGFBR1, CYP27C1, ZNF3, DVL3, INTS3, VEGFB, JMJD7-PLA2G4B, B3GALT5, COX7A2L, GSTO1, HNRNPDL, TNFRSF1B, NAGLU, RNF115, TMEM198, RIC1, TP53BP2, GARRE1, CFAP54, OSGIN2, ZDHHC1, STK25, KCTD20, HIPK2, PRRG4, ADGRL2, RASSF5, MIPEP, RIPOR3, MTCL1, CTSK, GBGT1, MMD, PDE1C, TBXAS1, CACNB3, C2CD2L, ADGRE5, PECAM1, STX16, NUDT3, PPME1, RTP4, TTL, GIGYF1, SLC7A1, CADPS, LMO4, TEAD4, P2RX1, CDC42SE1, DGKD, CCDC148, TXNIP, CSF1, ATP8B4, ANPEP, TMEM100, FAIM, PEAK3, USP35, PPARG, DMAC1, PAN3, ARSK, CDH6, SPTAN1, SMAD9, PTGFR, SLC35G1, CMTM3, GLDN, NDUFAF1, MPV17, IFIT2, WNT7B, MEX3A, CD47, GTF2IRD1, MAMLD1, ZNF703, GPNMB, PPP2R5B, BBC3, ELK3, FSD1L, GPR39, CSRP1, ALKBH5, SPRY1, COL4A2, TCEAL1, FAM171A1, PTPRJ, CNTLN, SYNM, SETD5, PNPLA2, C9, CD59, JAK2, TCEAL9, ARHGEF6, E2F7, ENPP5, DPYSL3, BEX3, PHYHD1, PTRH2, SPIN1
Column: DataSheet3.xlsx-Supplement_3A-Unnamed_33
Caption: Click here for additional data file

Paper: PMC9714459 (part 2 of 4)
